Paper: PMC3601645
Source: Rummagene, which extracts columns of genes from supplementary tables. Genes are given as human symbols even where the study used another organism, and not in the table's order.

Column: ce-8-015.nxml--Classification
Caption: pro- and antiapoptotic family members were identified based on shared BCL-2 homology (BH) domains (**Table 1**)  BCL-2 family members involved in apoptosisSymbolMultidomain antiapoptoticBCL-XLBCL-wBCL-BBFL-1MCL-1Multidomain proapoptotic BH3-only activatorBAKBIMBIDBH3-only sensitizerBIKBMFHRKNOXAPUMA
Genes (9): BBC3 BAK1 BCL2L10 BIK PMAIP1 BID BMF BCL2L11 HRK
